Paper: PMC8380246
Gene lists read by software from the paper's tables and supplementary files (Rummagene). Names were converted to human gene symbols, whatever the organism studied; row order is not kept.

Column: 41398_2021_1564_MOESM1_ESM.docx-1-RNA
Caption: correlated between B-actin and GAPDH (not shown). Primer sequences are shown in Supplemental Table **S1**  Supplemental Material
Genes (24): CERCAM, BET1, TERF1, MCM8, PNISR, CHIT1, NME7, CCP110, CD274, ANKRD22, FAM228B, ACO2, CIB2, GBP5, SP110, NAGS, MLKL, NEK11, EEFSEC, LARS2, HBEGF, ZNF292, SCD5, USP18

Column: 41398_2021_Article_1564.nxml--RNA
Caption: controlling for multiple testing, we found four RNAs independently predicting response status: CERCAM, DARS-AS1, FAM**2**  Association between changes in RNA expression and risk response statusResponders vs. nonrespondersBET1CERCAMDARS-AS1FAM228BHBEGFMCM8NME7TERF1Early vs. nonrespondersLater vs. nonresponders
Genes (7): BET1, MCM8, TERF1, CERCAM, NME7, FAM228B, HBEGF

Column: 41398_2021_1564_MOESM2_ESM.xlsx-Sheet1-Gene
Caption: transcripts showing differential expression at baseline between the depressed patients and controls (Supplemental Table **S2**)  Supplemental Table 2
Genes (2126): FAABTP, ALG1, CLUH, TMEM165, ANKRD40, VSIG10, JAML, ORAI1, ERI3, ADGRE3, DARS2, TRRAP, AKR1B1, PRDX2, TRPV3, MCOLN3, PIM2, CERS5, BAZ1B, PLIN4, RFTN1, JMY, P2RX1, ZCWPW1, ARF6, ARSA, DSC2, FAR2, PPM1K, CNTNAP3B, SS18L1, DTX2, MZT1, ACP3, TADA1, RRM1, SAP30BP, CREB3L2, NUMB, OCIAD2, GSN, BCKDHB, TOPORS, ATOSB, EMG1, LILRB2, BCOR, COP1, DSP, EFCAB12, PABPC1L, LRRC25, MT1F, NAA35, KIAA0825, THEM6, EOMES, RBM5, CD8B, JAK3, ATP13A2, PCYT1A, RIPK3, DDX39B, LRRFIP2, VARS1, IL4R, RPL29, ZNF831, GRB10, ATP6V0D1, IFFO1, HBEGF, AP2B1, SEPTIN6, UBAP1, PREP, EEF1B2, F12, EIF4E, CYTH3, FIG4, TLE5, TMEM38B, RPL11, FOXP1, EPS15L1, TNNT1, PIK3C3, NPM3, CD2BP2, CLDN15, FUBP3, RPS25, RPGR, WSB1, PELO, NIFK, ICAM5, PIM3, KIF13B, PLAAT4, DDX10, PPIL3, ANKH, ETS2, ADGRL1, TCP11L2, LAGE3, PLXNA1, FCGR1A, NFATC3, VANGL1, SLC9B2, MAPRE2, RNF10, PDK2, KCTD2, LDB1, TMEM18, PACSIN2, ASF1A, KLF7, TRO, NFAM1, ALG5, ELAC1, FYB1, IL18R1, GNAO1, ERRFI1, UBXN2B, CARD8, BCAS2, RPL23A, CD82, ZNF692, HGH1, CD14, OSBPL2, KBTBD2, BMX, TKT, R3HDM1, CLIC3, MNMIP1, NPEPL1, POR, RPL5, CMSS1, S1PR5, GNPNAT1, IL10RB, DNAAF2, RPE, RNF26, EIF5A, N4BP1, DUSP18, ZFTA, DIPK1A, CUX2, FAM53C, FHOD1, CWC25, RIPK1, RPL18A, ZNF22, ZNF696, HCAR2, FMO5, IRS1, SLC25A14, EWSR1, USP15, TIAM2, NEK11, LMBR1L, ORM1, DHX34, MANBA, CD302, TIGD7, AGTRAP, ANKRD12, IMPDH1, SPTBN1, CASP5, FAM169A, DEF8, AGTPBP1, TUBA1A, KCNJ2, ZNF513, SUGT1, HSD17B13, TIMM23, UHRF1, FCAR, ACTN1, RPL35A, KLRD1, IL18BP, PMS2, CHCHD10, PLIN3, PROCR, ZMYM2, LARP1, FLVCR1, CCDC127, GADD45A, ASGR2, SLC49A3, CIRSR, RNASEH2A, LMNB2, SLC6A6, CCDC91, UPRT, GCA, GK, SS18L2, ALPL, SYK, PIK3R1, ANKRD22, ITM2A, METTL13, TP53I3, SELENOO, CRISP3, ZNF429, ACSL4, S1PR1, ERF, ZNF595, NUFIP1, ADA, NIBAN1, EEF2KMT, PCCA, METTL15, ADCY9, NRN1, BLOC1S5, AMPD2, B3GAT1, PRR5, RBBP4, VEGFB, NUDT9, COQ8B, UGDH, PHB1, LEPROT, LYAR, TOMM22, RASA4, SLF1, ELAVL1, BNIPL, TMC4, ZFAND3, POLR3D, CARD19, IFRD1, G6PD, NABP1, TRUB2, CCDC159, PHKG1, STK3, FAM151B, GNG2, FAM228B, MACO1, CCDC120, NCAPG2, CDKAL1, MARS2, PLCD3, ALOX5, AFG2A, RAD9A, NCF4, SBNO2, RAB30, MTCH1, IL1RAP, PIGX, CENPP, GABRR2, POLR1B, HEATR5A, ZBTB14, LRRC8A, SLITRK4, PRPS1, GATA3, NTPCR, ANKRD13A, HRK, RPL38, PRKCQ, MAK, APMAP, PGS1, SHQ1, CLEC7A, RNPS1, CCDC170, RBM47, AP3B2, ZYX, PTOV1, ZNF18, DDX19A, CD247, CISD3, GOT1, SDAD1, GGNBP2, FCGBP, RNF146, GPR27, CMC1, CTBP1, GINS4, ADGRE1, HTRA1, APBB3, IL12A, SIGLEC9, EFCAB8, ERBB2, KIAA0040, DHX16, UPF2, IDI1, TRIM39, RPS20, SLC49A4, BRIX1, KLHL5, CDC25B, SBK1, PIK3C2B, NR6A1, BRK1, PSTPIP1, EML5, SLC40A1, PTEN, PTGES, PPP1R12A, CTTN, VEGFA, R3HDM4, ACACA, ZDHHC18, GABPB2, VRK1, FBXO31, NUP210, IL18RAP, COPS9, SLC26A6, PHLPP2, CCDC34, AFG1L, WHR1, ATP6V1B2, ATG14, DAB2IP, TMEM175, HAPSTR1, FAM20A, TMEM154, IRAK3, SLC12A9, MTX1, FAM229A, ATF1, HRH2, HCFC1, CYTH4, ZNF587, ENTPD1, C3orf62, ORAI2, ZNG1F, FRS3, GALNT14, MINPP1, KRT23, SCD5, TSC22D4, ISOC1, MYO1D, EEFSEC, PPP1R18, MDC1, SLC4A4, APPL2, DHTKD1, RUFY1, AIDA, DYNC1H1, SLC9A8, RPL4, LIMD1, FTH1, TIGIT, PLCXD2, SERPINA1, ARHGEF9, RAI1, CALR, S100A9, EGLN1, TOR1AIP2, CCDC86, GBP6, BACH1, FRMPD3, RNF145, SIRAL2, STXBP2, PAK1, UBFD1, NAF1, FBXO48, BTG3, HYOU1, RPS27, PAQR6, MEAF6, RPL21, SIRPA, CCR5, CCP110, COL7A1, RHOG, YPEL1, ATF7IP2, TSTD2, SNRPF, PEX7, RCN1, JADE2, VLDLR, NSMCE3, SCRIB, PXN, TNFRSF10C, CLASRP, TMEM86B, TCF3, BIN1, TMEM88, NAT10, L3MBTL4, CYB5R1, SNRPG, PYGM, CYCS, NAE1, USB1, MAP3K20, SIDT1, CUL3, NUDCD3, B3GNT7, ERH, ADM, HSPH1, ALPK1, RPS13, ABHD15, ACP1, NBR1, REM2, CLDN5, STAT5B, MAN2A2, RIMBP3, CLEC12B, YEATS4, KHDRBS1, UBXN11, ABCC2, LASP1NB, PSTPIP2, GNAQ, IFT81, HSPG2, CDC42SE1, TRAPPC14, MLH1, VWCE, MAGOHB, FBXL17, CREM, UFC1, RSAD1, RPL24, IGFLR1, PHAF1, CDKN2D, PDE2A, RTN2, CASP4, NARF, KCNJ15, C10orf105, WDR13, NFATC2, PRKCD, SLC15A3, ACSL1, PLXNA4, BACH2, CD8A, LMNB1, GPAT2, PHLDB2, IST1, SPSB3, ERP27, TNFAIP2, RPL14, EBNA1BP2, HDAC7, NLGN3, CD3G, TSHZ1, RBFA, GNGT2, CMTR2, CIT, KCNK7, SUCLG2, CAMK2G, GZMB, EIPR1, DMPK, DUSP22, GBGT1, PHC2, EBP, MAPKAPK5, SEMA4A, NDC1, ST13, MCEMP1, FARSB, MAP4, PI4KB, SH2D2A, NECAP1, ABTB3, SLC17A5, SLC48A1, LILRA6, ENPP4, KCNE1, GTF2H5, GPR157, WDR45, POP4, XRN2, CHD6, VNN1, SYNCRIP, CEP63, PDLIM2, SLC8B1, CD59, HDAC10, THBS3, L3MBTL2, VPS28, CD69, OMG, ZNF853, EEF1AKMT1, TOMM7, ZMYND11, IL1B, DDX50, F11R, FCHSD1, S1PR4, YLPM1, CKAP4, PDGFA, ALDH18A1, BUB3, STX16, ANXA11, ARHGAP9, RUNX3, FYN, RPS15A, MRPS33, ITGAX, NDUFA12, DYSF, FANCF, ANKRD46, FASN, CCNJL, CRTC3, TCAP, CAVIN2, TIGD2, NAP1L4, SHKBP1, IKZF2, RNF220, TMCO4, AP3S2, CCDC25, CD300LF, PADI2, MRPL11, SIRPB1, TOX, RAB4B, EMB, NDUFAF4, RPS11, HTRA2, RNF115, UTP4, SLTM, DRC8, GLUL, CEP20, TMEM117, TMEM120A, ATP6V1A, GGT5, FAM193B, CLEC5A, PDZD2, COMMD10, MCC, CNTNAP3, KIF21A, TFDP2, UBE2N, SNX13, PINX1, TRIOBP, BCL7A, ARG1, H2BC17, BCL3, PRR12, PTPN9, CYSTM1, IL12RB2, MXD3, CHIC1, NFU1, SUPV3L1, KLF9, ACER3, BRICD5, GMIP, PGGHG, GATA2, RAP2B, RPL32, FLNB, RPS7, PDE6G, NDEL1, DNAH6, PDCD11, HUWE1, DCP2, NOXRED1, DNTTIP1, IARS1, UNC13D, TNFRSF14, WBP1, SLC28A3, CRY1, TSPAN31, CPQ, TGFBRAP1, RELT, TNFRSF1A, OXER1, UPK3B, CRIM1, IL2RB, ZNF627, CPSF7, UBE2R2, UBA2, NDUFS2, TEPSIN, DUSP8, PDSS2, SNRNP40, MYRF, ATP5MK, CDK4, CHST11, GDI1, ANPEP, KRT10, TNIP1, NAXE, PHACTR2, SSBP1, SLC41A3, PSRC1, C11orf58, GPR108, PKD1, PLEKHO2, PNISR, TLCD3A, BANP, VAV1, SLCO3A1, RLIG1, ABI3, RTN4R, RPL36, SLC35D4, EFHD2, RBM39, MINDY1, TACO1, UBE2D4, CLDN9, COX10, DGKK, STAT6, APBA2, MAGED1, PRKRA, ZBED3, B3GNT8, RAB3D, CLK3, ADAM9, PINK1, GNAS, CETP, CCDC102A, ZFAND2B, BMI1, ANXA3, NAV1, KCNQ5, MRPL10, POLR1A, COL11A2, ISL2, GPR84, NSA2, RAB23, TSPYL1, ADCY4, EIF1AX, COX6C, EXTL2, NBPF3, TIE1, CXXC5, SAMM50, PRKACB, BCL2L11, SPN, TET2, PF4, GRB2, PPAT, DHRS11, LRRK2, EZH1, TANGO2, ATG4B, KPNA1, EDEM2, H2AX, CHFR, EVI2B, NAA30, TRIM25, FAM50B, PPP4R1, NADK2, KDM3A, RWDD1, MMP8, TERF1, VPS8, AQP10, SNRPD2, LSMEM1, DNAJC3, LACTB, GFI1, OSCAR, DNAJC5, LYRM4, PLEKHF1, YWHAQ, MAP2K3, BRD8, SOD2, RNF135, RIOX1, KDM1A, IFRD2, SLC8A1, UCP2, SPIN1, RIPOR2, RCN3, AUTS2, FBXL14, CANT1, RPS21, ALDH5A1, DENND5B, DHRS3, PRKCE, C14orf93, FAM234B, MCEE, RPS4X, RPS12, MAEA, TBX21, QTGAL, PFDN4, MRPL9, WDR76, SRM, ASPH, SIGLEC5, FLACC1, SH3GLB1, OSTC, EFHC1, PSENEN, C1D, RILPL1, USP32, NOPCHAP1, ICMT, AGPAT2, CTNNAL1, CXCR2, SESN1, ZDHHC14, SEC11C, ELP3, TMEM234, POLR1E, ZBTB34, SLC9D1, PRPF38B, ICAM2, RTN4, ITPRID2, FCER1G, ZNF674, PYHIN1, ENOPH1, ZC4H2, CD274, SLA, FNIP1, SLIRP, SYNRG, RPS18, MCM5, DOCK4, APOBEC3G, MED12L, PPP3CC, METTL9, TNNI2, RPL37, DBF4, P4HA2, PBX2, COPS7B, BIN2, ZNF710, FAM162A, WDFY2, PFKFB3, JAKMIP1, POM121, HNRNPA0, SULT1B1, MDN1, TM6SF1, CALM1, SNAPC5, OGFOD1, SF3B1, MVP, AGO4, FHIP1B, CXCR3, FPR2, ELMOD3, PDS5A, ABL1, AEBP2, PPIF, PGP, JCHAIN, PTPN4, CD320, IMP3, SNRPE, MESD, SETBP1, APOL3, MAGEE1, PDCD1, ZNF292, NRDC, RNF207, TLR6, PAQR3, MED24, ASAH1, MT2A, YTHDF2, HLX, LIMK2, USF1, LAT2, MBD6, CYTH2, TOMM34, HPSE, GEMIN2, UAP1, RAB40B, UBXN10, EPHB1, SF3B3, NCOR2, FABP5, ADGRG3, TLR1, FGD3, CLDN16, MCTP1, LPCAT3, NLRC3, CEACAM3, ATF4, RAB24, B4GALT5, MKRN1, GAREM2, MCM3, RPL35, LRCH4, ZXDB, AKAP7, LRG1, FERMT3, FUT8, TXNDC11, FCRL5, SBF2, ENC1, NUP188, ARHGEF40, HMGA1, WDR89, ZNF275, ACSL5, NFATC1, GLT1D1, CACNA2D2, EID3, ACO1, FAF1, FOLR3, TNFRSF10D, DENND5A, ADGRE2, PGRMC2, ZDHHC17, TULP4, GCNA, PTPRE, AREL1, SNORC, CYBC1, PACSIN1, SAT1, MATK, BET1, IKBKG, LTBR, GEMIN4, TFB2M, RPL12, SSBP3, MLF1, LYN, PLAU, OAZ2, NUDT16, DPYD, IFT140, NUCKS1, DCTD, BEND3, NPHP3, TTLL3, IRAK4, MBOAT7, GTF3C4, HMGN1, TUT7, DGAT2, KIF24, ZNF607, PHKG2, ADGRB2, ARHGEF3, MARK3, CSF3R, ETV6, BCL9L, BASP1, TMEM14A, DNAAF5, TAF7, EXOC1, TOMM70, ARID4A, ZKSCAN2, ELP5, LRFN3, ABCE1, IPO5, PDLIM7, GPRASP3, TCEA1, SCYL1, SFXN5, HARS2, SLC4A10, STOML2, HAL, FLOT2, OSBP, RRAS2, UPP1, APOBEC3C, BORCS8, CDC20, GNG10, GRWD1, TLR5, PHF10, U2AF1, RPL22L1, GRK2, MECR, SP4, FCGRT, LRPAP1, FGD4, AVIL, MCM2, RPL23, FARSA, ARID5A, SMAD3, SUV39H2, HSDL1, MSRB3, ARID4B, ECI2, HSPBAP1, C1R, FRMD4B, MSRA, ZDHHC19, BTN2A1, MRPS18B, FZD3, SALL2, CFAP119, CYP2D7, PJA1, CFLAR, CCT3, TRIM9, CYP2U1, JUNB, SERBP1, RRP12, AARS1, WDR73, BLMH, TMEM263, ZNF333, EZR, SUPT3H, SMG6, METTL22, USP28, TMEM91, UNK, PTAFR, FCMR, ZNF827, CRTC2, DPH5, NUAK2, HERC3, THEMIS2, ADD2, SOS2, CARNMT1, KPNA3, GSTO2, TECPR2, RHEBL1, PBLD, MEX3C, PRDM11, WRAP73, ELOVL6, GCN1, PRXL2A, RNF149, KLHL42, MRPL21, TESMIN, SH3BP2, GIMAP6, CLK4, BID, STARD3, GMPR2, F5, PGAP2, FAM3C, ZC3H12A, PXK, RPL39, HSPB1, H2BC18, NDUFB11, HTT, NKRF, HIC2, DCAF15, ZBTB48, GBP5, ORC5, PODN, RPL7, NDUFB9, CACNA1D, RSRC2, CTSK, ANAPC16, UXT, STK40, GTF3A, CSNK1D, THBD, C2orf68, MSL1, SGTB, PLP2, DDIT4, LIN52, ASPRV1, RPL6, HSPBP1, LARS2, VOPP1, TRIB3, RBM27, COMMD1, TNNT3, PRF1, BOLA3, UBTD1, GOLGA1, LRP10, CBFA2T2, TMEM126A, FFAR2, UBR2, SAXO4, ACAP1, FOS, ATMIN, CAPN15, PSPH, USP13, NAB1, SLC11A1, PRAG1, GFM1, TNIK, ZNF618, MMP25, PPP1R12C, RPS3A, POGLUT3, DSE, GYG1, CFAP97, IGSF6, B9D2, GPX7, USP47, SIGLEC10, PA2G4, TXLNG, SLC26A8, IFT57, PTTG1IP, STRN4, MYO1F, PATZ1, SNX4, GZMK, GIT2, ARMC1, NFE2, ADIPOR1, TMEM135, VDR, HAUS4, RGS14, TGS1, MCL1, VSIR, THAP11, ABTB1, RPS3, MRPL14, ZNF107, RLN2, ARHGAP27, DLGAP3, VPS37C, EGLN2, TMEM238, MRPL3, CSF2RA, CSF2RB, PRAF2, RXRB, IMPA2, SUSD2, PDIA3, LITAF, NPEPPS, RPL27, ACSS2, GFOD2, CSNK1G2, TNFRSF9, PLBD1, RNMT, NCF2, SIK2, PGM2, DCUN1D2, MICAL1, PDE12, MRPL1, NRG4, HGS, TAF6, RNF24, VAMP3, CRTAM, FUT7, AKAP5, MTHFD1, SNRPC, SIRT7, ISOC2, DEXI, MAP3K11, IRAG1, TDRKH, WDR18, HYCC2, RPL10, RPS28, NEXN, SETD1A, KDM2B, WIPI1, PPM1M, FRAT2, ALG9, RTL6, CFAP58, ITSN2, TGFA, PDIK1L, ZNF93, TMUB2, SPTAN1, NADSYN1, RHOBTB2, CDT1, ACTR1A, MCM8, AFF3, NDFIP1, MRPS35, RPS29, RFX2, ITPR3, PNO1, SKAP1, ARRB2, TLR4, GLO1, TBL2, CRK, GPR15, TBC1D16, PDGFRB, IER3IP1, PEX11G, NBN, HERC2, P2RY14, TSLIG3B, FCHO2, RAB31, MCCC2, ZNF469, DOLPP1, H4C11, FES, RNF167, SORBS3, FCRLB, LRRC4, NPM1, LILRB5, CCR9, INO80, SPOCK2, ARHGAP25, SMARCE1, SNX1, WEE1, PARVG, ADPGK, PPIA, FCGR2A, PIP4K2B, TOB2, CXCR1, SYP, LBH, SERPINB1, MAF, CFAP45, LRRC37A, DLG5, USP11, NADK, SLC15A4, TACC3, NUDT21, CA5B, SMC2, ZNF460, TMEM177, KCTD21, EEF1A1, DCHS1, FAM114A1, C1orf21, APOBEC3A, LAMA5, SHMT1, TIMM10B, FTO, SGSM1, CDC42EP3, EP400, HCAR3, BEST1, LANCL1, NCALD, BZW2, LIG3, HSPE1, GRAMD1A, ADAM8, GASK1B, C12orf75, EDARADD, SPON2, ARRDC1, LRRFIP1, ELF2, CAMK1D, NOL3, WDR91, TRPC4AP, RASGRP4, GSPT1, SELPLG, RPS23, TIMM9, BIN3, HCST, DRC2, CELSR2, B4GALT6, NOLC1, WSB2, CKS2, ANKRD13D, ATF6, CCDC17, CD27, SPTSSB, CEP83, ANTXR2, RGL2, RPTOR, TRIM27, TLE1, F8, GBA2, SCLT1, ENKD1, ODR4, BCKDK, PHF19, HOPX, TNRC6C, TMEM201, RALB, SLC39A14, HCK, PPP2R5E, TMEM185B, SOX13, NDUFAB1, GDPD3, CTSA, CDK5RAP3, SEMA6B, GRSF1, POLR2D, FRRS1, METTL5, TMEM252, PHTF1, DNAJC4, PFKFB4, TXNRD1, FRAT1, MBOAT2, UBE2J1, PCDH1, ABHD3, AP5B1, MPZL3, GZMA, AMPD3, ZNF316, TCTN3, POLD2, SLC25A44, RPL10A, DNAJB9, S100A12, RPL7A, POLR3H, SMAGP, GCM1, MPL, USP18, ZNF16, C1RL, FBL, KAT6B, RPL9, FBXO25, POFUT2, CNOT6L, SLC19A1, TMEM126B, MFN1, RAB44, CD36, HECTD4, PI3, OS9, KLHL2, BAZ2B, STK35, IKZF3, MT1X, VIM, IL1R1, SERINC2, RPL28, ZNF438, DYNLL2, FLOT1, RTN3, CLEC4D, LPAR2, DLAT, ROGDI, BAHD1, GOLGA3, RDH5, CEP41, API5, BCL2L2, PTPRC, NCBP3, FAM120C, ABHD16A, RHOT1, DEFA4, PNOC, KIF13A, DECR2, RUNDC1, TRABD, BCL11B, TOMM20, QDPR, NOP14, PRPS2, MRPL39, HK3, TLR8, MYO9A, ZSCAN9, CARS1, TSEN15, PPP2R3B, FAS, RIPOR1, JMJD6, CASS4, MYBL1, ZFPL1, HIRIP3, BUD23, ETS1, PLB1, CAD, P2RY8, THAP7, RNF130, SLAIN1, IBTK, TATDN1, RNASEL, EFEMP2, CXorf38, MEGF8, TYK2, ZBTB10, RASSF2, MICAL3, MAPK14, ICA1, DMWD, URB1, ATP1A3, RAN, MIS18A, CERCAM, FYTTD1, HSPA13, HBQ1, CDC50B, CDHR1, HLA-E, NAGS, TUBGCP3, TCOF1, RPL13, ZNF573, MSL3, FGF13, CD38, TRUB1, INAFM1, ATXN7L3, STX4, USP6, XBP1, TBXAS1, POLR2M, CACNA1E, GNB2, COG6, PRMT5, NATD1, ATG16L2, TESK2, OXCT1, PISD, METTL16, ACSS3, STK39, MREG, PPP1R3B, B3GNT5, ARL2BP, PRIM2, PPP2R2B, RIT1, NDUFA13, SUPT20H, KLRC4-KLRK1, CXCR6, TMEM109, CCDC30, RPL15, PAX5, TFE3, IGF2BP2, FAHD1, ARID1B, HCLS1, DNMT1, GORASP2, NCAM1, EXT2, PRKCH, AJM1, LCAT, ZFPM1, DDX27, CLBA1, HOMER1, ZFP64, PTPN12, SEPTIN9, MCTP2, PHF20L1, INCENP, NFKBIB, EHBP1L1, C2orf81, GRINA, VDAC1, HADH, FOXK1, TRMT44, DCK, MYBBP1A, TLR2, SCO1, SLPI, PIGB, INTS9, OTUD4, RPUSD2, UBQLN4, HSD3B7, KMT2A, MCU, HDAC3, ASTN2, PDIA4, RPL27A, TMEM260, PRIM1, SLC12A2, SDF2L1, EXOSC6, CCT4, RAF1, DOK4, ARL11, P2RY13, SP110, TGFBR3, MFHAS1, TMEM38A, GALNS, COLGALT2, BMPR1A, C3, NCK1, NIT1, DFFA, RELB, FBXO32, SLC16A3, ZNF777, ZNF395, DUSP3, ARHGAP4, PECAM1, DLG3, AKAP10, RPL41, SECTM1, HFE, CFAP92, MEN1, CSAD, BANF1, CDCA4, TTC27, SUSD6, ZFYVE27, SOCS3, ALDH1A2, LRPPRC, NDUFAF7, LILRB3, NLRP6, ACYP2, SPI1, MYBPC3, SV2A, METTL6, ADNP2, RPL18, MTSS1, NPIPA7, STX3, CAMKK2, NOB1, MANEAL, ARL1, SMARCAL1, ARL14EP, IL21R, RGS16, NRBF2, RICTOR, PTCH1, SSH3, PIAS1, URB2, DENND3, NAIP, RUVBL2, UIMC1, RNF14, RPS6KA1, SLC37A3, NPTXR, MRPS30, NCOA5, POFUT1, CENPB, PLIN5, DCAF12, TMLHE, SLC25A26, WDR43, DMAC1, NUS1, IDH3A, RPL22, COLGALT1, FAM78A, DNASE1L2, SIPA1L3, ZFP36L1, FAM117B, BACC1, LGALSL, TMEM144, TADA2A, TUBB4A, ACAA1, SEMA3B, MKI67, DNPEP, ABT1, ZNG1A, MIF, ZBTB7B, LCN2, HYAL2, LGR6, BTD, RPS14, SUV39H1, FUNDC2, B3GLCT, HSP90AB1, SEC61G, LPCAT2, RPL19, RPS8, MPRIP, SLC22A4, OGFOD2, CRABP2, YKT6, CD3E, NFKB2, SSRP1, FSTL3, LRRN1, CCT7, SH2B2, DOHH, C12orf57, CHIT1, AHSP, GPR137, BAZ1A, SLFN12L, AQP9, MSRB1, ZCCHC7, DENND2D, TAPBP, SH2D1A, CALCRL, FXN, XPO1, CHI3L2, CD33, DUSP1, COASY, CCDC71L, SET, C8orf33, FYCO1, COXFA4, SLC39A1, CD83, FBXO38, NINL, ZNF467, IMMP1L, ATXN10, CD52, EBF4, S1PR2, DCAF1, ST6GAL1, OTOF, MLLT6, RPS15, NR3C2, PGAP6, DAPP1, CIB2, CNN2, ACADVL, MKNK1, ITPRIP, NAV3, RBM22, MIPEP, COX7A2L, TERF2, PSMD11, TP53RK, SNU13, STMN1, C1QBP, PRPF19, MAD2L1, DEDD, CBFB, TFEB, CARD11, ANKRD13C, TMSB10, AGER, ZNF267, CD7, CEP104, IWS1, FAM227B, RPL37A, RPAP1, SEPTIN4, ZFYVE16, HSPA6, ELP4, PPRC1, SAE1, PITPNC1, TNFRSF10B, PTMA, PNRC2, APEX2, SLC16A5, SRPK1, NME7, BFAR, KLRB1, CENPO, LRRC57, ATP11B, SPATS2L, SKIC2, TPT1, GALC, KPNA2, ST3GAL2, PCCB, DDX20, AGAP1, SLC66A2, CA2, SNX11, NCLN, SLC31A2, TTC16, HNRNPR, STK38L, ADARB1, RAB36, UBIAD1, PPIH, ZNF254, NGRN, NR4A1, CHST12, FPR1, GBP2, PCNT, RBBP7, OBSCN, VPS9D1, TMEM256, LCK, MPP1, FAM110C, PGLYRP1, CCAR2, SHISA4, MRPL40, PITPNA, SPRY3, CD177, SLC25A37, CD46, RPA3, RBPJ, SMIM30, ZNF80, CALCOCO1, LAPTM5, CUEDC1, IFFO2, PLAAT3, CLEC4G, XPO6, DDAH2, SAMD3, TP53, THOC5, CLSTN1, WBP11, RPS27L, RSRP1, RHOF, LIN37, DDX18, CLK2, SCARF1, CBLB, OBI1, TAF4B, ADGRG1, ZNF839, NT5C2, PDP2, CAT, ARHGAP35, ARL4C, TP53I11, RRP1B, GADD45G, HAUS1, RNASEH1, STAT5A, FCRL3, TDP1, SRP68, HEG1, SRP72, TFAM, LRRC70, VGLL4, ATP5F1E, FOXK2, STYX, TCIRG1, SEL1L3, GPR155, DOK3, SAMD8, BCL6, SMPD4, NUDT5, HORMAD1, ZBTB4, RBM12, MAPK3, SND1, SDCCAG8, EIF4E3, PHF21A, RCC1L, CEP72, HOOK2, IFNAR1, EMC1, MRTFB, DDX54, TSR2, NLRC4, IRF2BP1, TAX1BP3, MTFR1L, RPS6, ZNF532, MBOAT1, DHRS13, LMAN1, SLAMF7, REPS2, GZMM, OLFM4, RPS27A, CD81, DRG1, PHACTR4, MSS51, TREML2, LY6G5B, SNX20, GTF3C1, C9orf72, SKA2, ZBTB17, PLAC8, SLC44A2, ACO2, MYD88, YIPF1, PPIL1, SIPA1L2, NDUFS4, DIMT1, PARP1, UBXN6, RPS19, PURA, BICD1, DUSP2, OGFOD3, ZNF354A, RPL34, PYGL, CORO7, KCNA3, PRR14, FGR, CCDC88C, SMYD5, PKIA, NDUFS5, DAZAP1, PTPN6, COIL, PHYKPL, SNX9, MLKL, SLC41A1, ZFP36, BECN1, INKA2, SFR1, TMEM119, ST3GAL4, EXOC6, ENOX2, FBXO9, ZCCHC14, MAFG, CCDC28B, PDCD2, TMBIM1, HHEX, RNASEK, TNFSF14, ADAM17, TCEAL8
